Gene lists read by software from the paper's tables and supplementary files (Rummagene). Names were converted to human gene symbols, whatever the organism studied; row order is not kept.

Genes (1674): ABCA13 ABCA5 ABCB5 ABCC3 ABCC8 ABI3BP ABRACL ACAA2 ACE ACOT12 ACP3 ACSS3 ACTA2 ACTG2 ACTL6B ACTN1 ACVR2B ADAM12 ADAM29 ADAM33 ADAMDEC1 ADAMTS1 ADAMTS14 ADAMTS18 ADAMTS19 ADAMTS20 ADAMTS3 ADAMTS6 ADARB2 ADCYAP1 ADCYAP1R1 ADGRD2 ADGRE1 ADGRE2 ADGRE3 ADGRE5 ADGRG7 ADGRL2 ADGRV1 ADHFE1 ADM ADRA1A AEBP1 AFF2 AFP AGR3 AGTR1 AHNAK2 AHR AK7 AKAP12 AKR1C1 AKR1C3 ALB ALDH1A3 ALDH3A1 ALDOC ALOX12B ALOX5AP ALPK2 AMER2 AMER3 AMH AMIGO2 AMOTL2 AMZ1 ANG ANGPT1 ANGPT2 ANGPT4 ANGPTL2 ANGPTL4 ANKK1 ANKRD18A ANXA1 ANXA2 ANXA8L1 AOX1 AP1S3 APCDD1L APOBEC3D APOBEC3F APOBEC3G APOL4 AQP1 AQP5 AQP7 AQP9 ARAP3 AREG ARHGAP20 ARHGAP28 ARHGAP36 ARK2C ARL14EPL ARL4C ARL9 ARMC12 ARPP21 ARSD ARSF ARSJ ARX ASB2 ASB5 ASCL1 ASF1B ASIC1 ASIC4 ASPM ASPN ASS1 ASXL3 ATCAY ATF3 ATG9B ATOH8 ATP1A4 ATP6V0D2 ATP6V1G2 AURKB AZU1 B3GAT2 B3GNT5 B3GNT7 BANK1 BARX1 BCAN BCAT1 BCL2A1 BDKRB1 BDKRB2 BEND4 BEST3 BEST4 BGN BIRC3 BIRC5 BLACAT1 BLK BMAL2 BMP2 BMP5 BRINP1 BTBD17 BUB1 BUB1B C10orf120 C1QL1 C1QTNF2 C1QTNF8 C1R C1RL C1S C1orf87 C20orf203 C20orf204 C2CD4A C3orf52 C3orf80 C5AR1 C5orf46 C6orf141 C6orf15 C7orf57 C8orf88 CA10 CA12 CA2 CA3 CA9 CACNA2D2 CACNG2 CACNG5 CADM2 CALCRL CALHM6 CALN1 CALU CAMP CAMSAP3 CAP2 CAPG CAPN12 CAPN6 CARD16 CARMIL3 CARTPT CASP4 CASQ1 CATSPER1 CATSPERB CATSPERZ CAV1 CAV2 CAVIN1 CAVIN3 CBLN1 CBLN3 CBLN4 CBR1 CCDC122 CCDC154 CCDC160 CCDC178 CCDC3 CCDC8 CCDC92B CCKAR CCL2 CCL20 CCL5 CCL7 CCN4 CCNA1 CCNA2 CCNB1 CCNB2 CCNO CCR2 CCR4 CCR5 CD101 CD163 CD2 CD24 CD244 CD248 CD28 CD300E CD300LG CD38 CD3D CD3E CD3G CD48 CD52 CD58 CD6 CD69 CD70 CD74 CD80 CD8A CD8B CD8B2 CD93 CD96 CDC20 CDC25C CDC6 CDCA2 CDCA8 CDCP1 CDH18 CDH20 CDH22 CDHR1 CDHR5 CDK1 CDKN2B CDKN2C CDKN3 CDNF CELF3 CELSR1 CELSR3 CENPA CENPE CENPK CENPU CEP55 CER1 CES1 CFAP107 CFAP144 CFAP161 CFAP45 CFAP90 CFAP95 CFH CFI CFTR CHAC1 CHADL CHAF1B CHGA CHGB CHI3L1 CHI3L2 CHRM3 CHRNA1 CHRNA4 CHRNA6 CHRNA9 CHRNB4 CHST6 CHST9 CIBAR2 CIMIP2C CIMIP5 CISH CKAP2L CKMT1B CLCF1 CLCNKB CLDN10 CLDN9 CLEC12A CLEC17A CLEC18B CLEC18C CLEC4F CLEC5A CLGN CLIC1 CLIC6 CLSPN CMKLR2 CMTM5 CMYA5 CNGA4 CNKSR1 CNMD CNN1 CNR1 CNTN1 CNTN3 CNTNAP3B COL11A2 COL12A1 COL15A1 COL19A1 COL1A1 COL1A2 COL22A1 COL3A1 COL4A1 COL4A2 COL5A1 COL5A2 COL6A2 COL6A3 COL8A1 COL9A3 COXFA4L3 CP CPA4 CPLX2 CPNE4 CPNE8 CPQ CR1 CRABP1 CRB2 CREB3L1 CRIP3 CRLF1 CRTAC1 CRTAM CRYAB CRYBG1 CRYGD CSDC2 CSF3 CSMD3 CST6 CST7 CSTA CTHRC1 CTNNA3 CTTNBP2 CUX2 CXCL10 CXCL11 CXCL14 CXCL6 CXCL8 CXCL9 CXCR1 CXCR2 CXCR3 CXCR6 CXXC4 CYB561 CYP17A1 CYP1A1 CYP27C1 CYP2A6 CYP2D6 CYP2E1 CYP3A4 CYP3A43 CYTL1 DAAM2 DACH2 DAO DAPL1 DAW1 DBNDD1 DCLK3 DCN DCSTAMP DCTD DCX DDIT4L DDX25 DEFB119 DEFB124 DEPDC1 DEPDC1B DEPP1 DES DGCR6 DGKK DHRS2 DIRAS3 DISP3 DKK1 DKK2 DLGAP1 DLGAP5 DLK1 DLL1 DLL3 DLX1 DLX2 DMBX1 DMP1 DMRT3 DMRTA2 DNAH11 DNAH9 DNAJC12 DNAJC22 DNASE1L2 DNM3 DOK6 DPEP1 DPP10 DPP4 DPPA4 DPYD DRAXIN DRC1 DRC5 DSCAM DSCAML1 DSG2 DUSP26 DUSP4 DUSP5 DUSP6 DUSP9 DYNLT3 DYNLT4 DYNLT5 E2F7 E2F8 EBF2 ECRG4 EDN2 EEPD1 EFEMP2 EFHC2 EFNB2 EGFL6 EGR1 EID3 EIF3CL ELF5 ELFN2 EMILIN2 EMILIN3 EMP1 EMP3 EN1 ENC1 ENHO ENO4 ENPEP ENPP1 EOMES EPCIP EPHA10 EPHA5 EPHB1 ERAS EREG ERFL ERICH3 ESCO2 ESM1 ESPNL ESX1 ETNPPL ETV4 ETV7 EVA1C EVC EVC2 EVX2 EXO1 EYA1 EYA4 EZHIP F13A1 F2RL2 F3 F5 F7 FA2H FABP5 FABP7 FAM110B FAM110C FAM114A1 FAM133A FAM13C FAM181A FAM181B FAM20A FAM20C FAM216B FAM222A FAP FAS FBLIM1 FBLL1 FBLN1 FBLN5 FBLN7 FBXO17 FBXO39 FBXW10 FCGBP FCGR2A FCGR2B FCGR2C FCGR3A FCGR3B FCN3 FERMT1 FEZF1 FGF17 FGFBP2 FGFRL1 FHAD1 FHDC1 FHIP1A FHL2 FIMP1 FKBP1B FKBP1C FKBP9 FLNC FLRT1 FMOD FN1 FNDC11 FOSL1 FOXB1 FOXM1 FPR1 FPR2 FREM2 FREM3 FRMPD1 FRMPD3 FRRS1 FRY FSTL1 FSTL5 FUCA2 FUT3 FUT9 FXYD2 FXYD6 FYB2 FZD6 G0S2 G6PC1 G6PC2 GABBR1 GABRA3 GABRB3 GABRG1 GABRG2 GABRR1 GADD45A GADD45G GAL GAL3ST1 GALNT13 GALNT3 GALNT5 GALNT9 GAP43 GAPT GAS2L3 GATA3 GATA4 GATA5 GBP1 GBP5 GBX2 GCK GCNT1 GDAP1L1 GDF10 GDF15 GDNF GFRA1 GFRA3 GGACT GJA3 GJB2 GJC1 GJD2 GLIS1 GLP1R GLRA1 GLRA3 GNAL GNG12 GNLY GOLGA6L2 GOLT1A GPA33 GPAT3 GPIHBP1 GPNMB GPR139 GPR141 GPR156 GPR157 GPR158 GPR17 GPR174 GPR179 GPR3 GPR55 GPR65 GPR82 GPR84 GPRC5A GPT GPX8 GRB14 GREB1L GRHL3 GRIA2 GRIA4 GRID2 GRIK1 GRIK2 GRIN1 GRIN2C GRIN3A GSAP GSC2 GSX2 GUCA1A GUCY2C GZMA GZMH GZMK H1-3 H1-5 H1-7 H2BC11 H2BC26 H2BC9 H3C6 H3C8 HABP2 HAMP HAND2 HAPLN1 HASPIN HBA1 HBB HCAR2 HCAR3 HDC HDHD3 HES2 HES5 HES6 HFE HFM1 HGD HGF HIP1R HJURP HLA-DOA HLA-DPA1 HLA-DPB1 HLA-DQA1 HLA-DQA2 HLA-DQB1 HLA-DQB2 HLA-DRA HLA-DRB1 HLA-DRB5 HMGA2 HMGCLL1 HMGCS2 HMGN5 HMX1 HOATZ HOPX HORMAD2 HOXA1 HOXA10 HOXA11 HOXA13 HOXA2 HOXA3 HOXA4 HOXA5 HOXA6 HOXA7 HOXA9 HOXB13 HOXB2 HOXB3 HOXB4 HOXB5 HOXB7 HOXB8 HOXB9 HOXC10 HOXC11 HOXC13 HOXC4 HOXC5 HOXC6 HOXC8 HOXC9 HOXD10 HOXD11 HOXD12 HOXD13 HOXD9 HP HPD HPR HPSE2 HRH1 HRH2 HRH3 HS3ST3A1 HS3ST3B1 HSF2BP HSPA6 HSPB6 HSPB7 HSPB9 HSPG2 HTR1A HTR1D HTR2C HTRA3 IBSP ICAM1 ICOS IDO1 IFI30 IFITM10 IFITM3 IGF2BP1 IGF2BP2 IGF2BP3 IGFALS IGFBP2 IGFBP3 IGFBP5 IGFBP6 IGFN1 IGLL5 IKZF3 IL13RA2 IL17D IL1A IL1R2 IL1RAP IL1RAPL1 IL1RN IL2RA IL2RB IL31RA IL36B IL6 IL7R IL9 INA INHBC INSM2 INSYN2B IQGAP1 IQGAP3 IRX1 IRX2 IRX5 ISG20 ISL2 ISLR ISM1 ITGA3 ITGA4 ITGA5 ITGB3 ITGBL1 ITK ITPRID1 ITPRIPL1 IVL IZUMO1 JAK3 JCHAIN JHY JPH3 JPH4 KCNB1 KCNE3 KCNE4 KCNE5 KCNH8 KCNIP2 KCNIP3 KCNJ10 KCNJ11 KCNJ15 KCNJ9 KCNK12 KCNK3 KCNK5 KCNK7 KCNN2 KCNN4 KCNS1 KCTD4 KDELR3 KHDC3L KHDRBS2 KIAA0040 KIAA1755 KIAA2012 KIF18A KIF20A KIF21B KIF23 KIF26A KIF2C KIF4A KIF6 KISS1R KLF15 KLF17 KLHDC7A KLHDC8A KLHL14 KLHL29 KLHL32 KLHL4 KLRC1 KLRC2 KLRC3 KLRC4 KLRC4-KLRK1 KLRK1 KMO KRT18 KRT33A KRT7 KRT75 KRT8 KRT80 KSR2 KYNU LAMA2 LAMB1 LAMC1 LAMC2 LASP1NB LATS2 LBX1 LCE1E LCN12 LCN9 LCNL1 LCTL LDAF1 LDHA LDLRAD2 LEFTY2 LGALS1 LGALS3 LGI2 LGR5 LGR6 LHFPL4 LHX3 LHX5 LIF LILRA5 LIMS2 LIN28B LIX1 LMX1A LORICRIN LOX LOXL1 LOXL2 LOXL4 LPAR3 LPO LRATD2 LRIG1 LRIT2 LRP2BP LRRC10 LRRC15 LRRC2 LRRC32 LRRC36 LRRC61 LRRC9 LRRIQ1 LRRN4 LRRN4CL LRRTM4 LRTM2 LSP1 LTF LUM LUZP2 LXN LYPD6 LYZ LZTS1 MAB21L1 MAB21L2 MACC1 MACROH2A2 MAFA MAGEC3 MAGED4 MAGED4B MALL MALRD1 MAN1C1 MAOB MAP1LC3C MAP3K7CL MAPT MARCHF11 MARCHF4 MARCHF8 MARCO MARVELD1 MARVELD3 MCAM MCEMP1 MCF2 MCF2L2 MCTP2 MCUB MDGA2 MDK MEDAG MEGF11 MELK MEOX2 MEPE MET METTL24 MFAP2 MGAT4C MGP MICAL2 MIPOL1 MKRN3 MKX MMD2 MMP1 MMP10 MMP11 MMP13 MMP14 MMP19 MMP3 MMP7 MMP8 MMP9 MMRN1 MN1 MOCOS MORN3 MOXD1 MPO MPZL2 MRAP2 MRC2 MRGPRE MSN MSR1 MST1 MSTN MT1A MT1H MT1M MTARC2 MUC12 MUC3A MX2 MXRA5 MYADM MYBL2 MYBPC2 MYBPH MYCN MYH15 MYH6 MYH7 MYH7B MYL12A MYO16 MYO1B MYO1G MYO5B MYOD1 MYOT MYOZ3 MYT1 MYZAP NAA11 NALF1 NAMPT NAT16 NCAPG NCOR2 NDC80 NDRG2 NDST4 NEIL3 NEK2 NEK6 NET1 NEU4 NEUROD4 NGFR NHSL3 NIBAN1 NIPAL2 NKAIN1 NKAIN3 NKAIN4 NKD1 NKX1-2 NKX2-5 NKX2-8 NKX3-2 NKX6-3 NMNAT2 NMNAT3 NMUR2 NNAT NNMT NOG NOX4 NPIPB6 NPNT NPPA NPTX2 NPY2R NR0B1 NR1H4 NR2E1 NRAP NRG3 NRN1 NRSN1 NSG2 NSUN7 NT5C1A NTNG1 NTNG2 NTRK2 NTSR1 NTSR2 NUP62CL NUSAP1 NUTM2D NXPH4 NYAP2 OASL OCIAD2 OLFM4 OLIG1 OLIG2 OMG OPHN1 OPN3 OPTC OR2H2 OR4N2 OR51E1 OR51E2 ORC1 OSBPL10 OSMR OSR2 OTOG OTOGL OTOS OTP OTX1 P2RX6 P2RY10 P2RY2 P2RY6 PABPC5 PADI1 PAK5 PALM2AKAP2 PAMR1 PAX1 PAX3 PBK PCBP3 PCDH11X PCDH11Y PCDH15 PCDH20 PCDHA2 PCLAF PCOLCE PCSK1 PCSK2 PCSK6 PDCD1LG2 PDE6C PDGFA PDGFD PDIA2 PDLIM1 PDLIM3 PDLIM4 PDPN PDZK1IP1 PGA5 PHACTR3 PHETA2 PHF21B PHLDA2 PHYHIPL PI3 PID1 PIK3C2G PIMREG PINLYP PIRT PITX1 PITX2 PKIB PLA2G2A PLA2G5 PLAAT5 PLAC8 PLAT PLAU PLAUR PLBD1 PLEK2 PLEKHA4 PLEKHS1 PLIN1 PLIN2 PLK5 PLP2 PLPPR1 PLPPR3 PLSCR1 PNOC PNPLA4 PODNL1 POLR2F PON1 POSTN POTEE POTEF POTEI POTEJ PPBP PPCS PPDPFL PPEF1 PPIC PPL PPM1J PPP1R1A PRAC2 PRAME PRDM13 PRF1 PRICKLE3 PRKG2 PRLHR PRND PROK2 PRPS2 PRR16 PRRX2 PRSS16 PRSS23 PRSS35 PRSS48 PRSS55 PRTG PRTN3 PSRC1 PSTPIP1 PTCH1 PTCRA PTF1A PTGER2 PTGER4 PTGFRN PTGIR PTGS2 PTHLH PTK6 PTPN22 PTPN3 PTPN7 PTPRT PTTG1 PTX3 PXDNL PYGL QNG1 QPCT RAB32 RAB34 RAB35 RAB36 RAB38 RAB42 RAMACL RANBP17 RARRES1 RARRES2 RASEF RASGEF1C RASGRF1 RASL10A RASSF10 RBM24 RBM8A RBP1 RBP3 RCOR2 RD3 RDH10 RDM1 REN REPS2 RETN RFPL4B RFTN2 RFX8 RGN RGR RGS11 RGS14 RGS16 RGS22 RGS9 RHBDL3 RHOD RIBC2 RIMS2 RIN1 RINL RIPPLY2 RNASE2 RND2 RNF128 ROPN1L ROR1 ROR2 RPL39L RPRM RPS6KA6 RRM2 RTP5 RUBCNL RUNDC3A RUNX1 RXRG RYR3 S100A11 S100A12 S100A13 S100A3 S100A4 S100A8 S100A9 SAA1 SAA2 SAA2-SAA4 SACK1D SACK1G SAMD11 SAPCD2 SCAND3 SCART1 SCG3 SCML4 SCN11A SCN3A SCN7A SCN9A SCNN1B SCNN1G SCRT1 SCRT2 SCT SDC1 SDC4 SEC24D SEC31B SEC61G SECTM1 SEL1L3 SELL SEMA3A SEMA3D SEMA3E SEMA3F SEPTIN14 SERINC2 SERPINA1 SERPINA3 SERPINA5 SERPINB2 SERPINE1 SERPINF1 SERPING1 SERPINH1 SERPINI2 SEZ6L SFRP2 SFRP4 SFTPC SGCD SGO1 SGSM1 SH2D2A SH2D4A SH3GL2 SHANK2 SHCBP1 SHD SHISA7 SHISAL2B SHOX2 SHROOM3 SIMC1 SIRPG SIT1 SIX6 SKA1 SKAP1 SKAP2 SKIDA1 SLAMF1 SLAMF6 SLAMF9 SLC11A1 SLC14A1 SLC14A2 SLC15A5 SLC16A3 SLC16A9 SLC1A6 SLC1A7 SLC22A6 SLC24A4 SLC25A21 SLC25A24 SLC25A27 SLC25A41 SLC25A48 SLC2A10 SLC2A14 SLC2A3 SLC2A4 SLC34A2 SLC35D3 SLC43A3 SLC46A2 SLC47A1 SLC47A2 SLC4A3 SLC5A12 SLC6A18 SLC7A10 SLC7A14 SLC8A2 SLC8A3 SLC9A2 SLCO1A2 SLCO5A1 SLIT1 SLITRK1 SLITRK5 SLN SMAD9 SMCP SMIM18 SMIM3 SMIM45 SMOC1 SMPD3 SMYD2 SNAI1 SNAP91 SNX10 SNX22 SOCS1 SOCS2 SOCS3 SOD2 SOD3 SORCS3 SOX1 SOX3 SOX6 SOX8 SP5 SP7 SP8 SP9 SPAG17 SPAG4 SPATA18 SPC24 SPHKAP SPINK5 SPINK8 SPMIP6 SPOCD1 SPON1 SPON2 SPP1 SPRED3 SPRY1 SPRY4 SPX SRPX2 SRRM3 SSTR1 SSTR2 SSTR5 ST6GAL2 ST6GALNAC5 ST8SIA2 ST8SIA3 ST8SIA5 STAB2 STAC STAC2 STAT4 STBD1 STC1 STEAP1 STEAP3 STOX1 STPG1 STRA6 SUCNR1 SUSD5 SVOP SVOPL SWAP70 SYCE1 SYCE2 SYNC SYNPO SYNPO2L SYT15 SYT9 SYTL5 TACSTD2 TAFA3 TAGLN2 TAS2R19 TAS2R20 TAS2R4 TC2N TCAF2 TCAP TCEA3 TCEAL2 TCF23 TDO2 TEAD2 TEAD3 TEAD4 TENM3 TENT5B TERT TESPA1 TET1 TEX19 TEX22 TEX26 TFAP2B TFAP2E TFPI TFPI2 TFRC TGFB2 TGFBI THBD THBS1 TIMP1 TJP2 TK1 TLCD3B TLL1 TLR8 TLX1 TM4SF1 TMBIM1 TMEFF2 TMEM100 TMEM114 TMEM151B TMEM154 TMEM158 TMEM176A TMEM176B TMEM213 TMEM26 TMEM61 TMEM71 TMEM72 TMPRSS3 TMSB10 TMSB4X TMT1B TNFAIP6 TNFAIP8 TNFRSF11B TNFRSF12A TNFRSF18 TNFSF14 TNK2 TNNI1 TNR TOGARAM2 TOM1L1 TOP2A TOX TOX3 TPBG TPPP2 TPPP3 TPX2 TRAT1 TRDN TREM1 TREML2 TRH TRIM67 TROAP TRPC7 TRPM8 TSHR TSPAN2 TSPOAP1 TSTD1 TTC12 TTC39A TTK TTPA TUB TUBA1C TUBB6 TULP1 TULP2 TWIST1 TWIST2 TXLNB TYMP TYMS UBASH3A UBASH3B UBE2C UBE2T UBXN10 UCN UGT8 ULBP1 ULBP2 ULBP3 UNC79 UNC80 UPK2 UPP1 USH1C USP43 USP54 VASN VAT1L VAV3 VAX2 VDR VEGFA VEPH1 VGF VGLL2 VIM VIPR2 VNN2 VSTM1 VSTM2A VSTM2B VWA1 VWC2 VWDE WDR87 WEE1 WFDC2 WFIKKN2 WIPF3 WNK2 WNT10A WNT16 WNT7B WSCD2 WT1 WWTR1 XK XKR7 XKR8 YPEL4 ZAR1 ZC3H12B ZC3HAV1L ZCCHC12 ZDHHC11B ZDHHC22 ZDHHC23 ZMAT1 ZMYND12 ZNF385C ZNF385D ZNF474 ZNF488 ZNF492 ZNF560 ZNF676 ZNF727 ZNF804A ZNF860 ZNF98 ZNF99 ZSCAN1 ZSCAN10
Column: 12967_2022_3713_MOESM12_ESM.xlsx-TCGA_limma-id
Caption: threshold of false discovery rate (FDR) < 0.05 and |log2(fold change)|> 1 (Additional file **12**)  Additional file 12: Table S1. DEGs identified for non-m6A-related NAS model construction

Genes (2368): AARD ABCA13 ABCA4 ABCA5 ABCB5 ABCC3 ABCC8 ABCG4 ABRACL ACAA2 ACADL ACE ACMSD ACOT12 ACOT4 ACP3 ACSM4 ACSS3 ACTA2 ACTG2 ACTL10 ACTN1 ACTR3C ADAM12 ADAM19 ADAM29 ADAM33 ADAMDEC1 ADAMTS1 ADAMTS14 ADAMTS16 ADAMTS18 ADAMTS2 ADAMTS20 ADAMTS3 ADAMTS7 ADAMTSL4 ADCY1 ADCYAP1 ADGB ADGRD2 ADGRE1 ADGRE2 ADGRE3 ADGRE5 ADGRG2 ADGRG7 ADGRL2 ADH1C ADH4 ADM ADM2 ADORA2B ADRA1D ADSS1 ADTRP AEBP1 AFAP1L1 AFP AGBL4 AGR3 AGTR1 AGXT AGXT2 AHNAK2 AHR AK4 AK7 AKAP12 AKAP14 AKR1C3 ALAS2 ALB ALDH1A3 ALDH3A1 ALOX5AP ALPK2 ALX1 ALX4 AMH AMIGO2 ANG ANGPT1 ANGPT2 ANGPTL2 ANGPTL4 ANKEF1 ANKK1 ANKRD1 ANKRD30BL ANKRD34B ANKRD34C ANKRD45 ANKRD66 ANKUB1 ANO1 ANO3 ANPEP ANXA1 ANXA2 ANXA5 ANXA8L1 AOX1 AP1S3 APCDD1L APELA APOA2 APOBEC3A APOBEC3B APOBEC3C APOBEC3D APOBEC3F APOBEC3G APOBEC4 APOC2 APOC3 APOL1 APOL4 AQP1 AQP3 AQP5 AQP9 ARAP3 AREG ARHGAP11A ARHGAP18 ARHGAP20 ARHGAP29 ARHGEF28 ARHGEF35 ARL14EPL ARL4C ARL9 ARSD ARSI ARSJ ARX ASB2 ASB5 ASB9 ASF1B ASIC4 ASPM ASPN ASS1 ATAD3C ATG9B ATOH8 ATP23 ATP4A ATP6V0D2 ATP8B1 AUNIP AURKA AURKB AVP AVPR1A AZU1 B3GNT5 B3GNT7 B3GNT8 B4GALNT2 BACE2 BANK1 BARHL2 BARX1 BATF BATF3 BCAT1 BCL11A BCL2A1 BCL2L12 BCL3 BCLAF1P2 BDKRB1 BDKRB2 BDNF BEST3 BEST4 BFSP1 BGN BHLHA9 BHLHE22 BHLHE23 BICDL2 BIRC3 BIRC5 BLK BMAL2 BMP2 BMP3 BMP5 BMX BNC1 BPIFB1 BPIFB4 BRIP1 BST1 BTBD17 BUB1 BUB1B C10orf120 C10orf67 C11orf87 C11orf97 C14orf180 C14orf39 C1QL3 C1QTNF2 C1R C1RL C1S C1orf87 C2 C20orf203 C20orf204 C22orf15 C2CD4A C2orf66 C3 C3orf52 C3orf80 C4BPA C4BPB C5AR1 C5orf46 C6 C6orf118 C6orf132 C6orf141 C6orf15 C7 C7orf57 C8orf88 CA1 CA12 CA2 CA3 CA6 CA7 CA9 CABP4 CACNA1G CACNG2 CACNG3 CACNG5 CALB2 CALCA CALCB CALHM1 CALHM5 CALHM6 CALN1 CALU CAMK1G CAMK2A CAMP CAP2 CAPG CAPN12 CAPN6 CAPSL CARD16 CARTPT CASP1 CASP4 CASP5 CASP6 CATSPER1 CATSPERB CATSPERZ CAV1 CAV2 CAVIN1 CAVIN3 CBLC CBLN3 CBLN4 CCDC122 CCDC154 CCDC178 CCDC182 CCDC190 CCDC194 CCDC3 CCDC33 CCDC60 CCDC8 CCK CCKAR CCKBR CCL1 CCL11 CCL13 CCL18 CCL2 CCL20 CCL23 CCL26 CCL28 CCL5 CCL7 CCN4 CCNA1 CCNA2 CCNB1 CCNB2 CCNO CCR2 CCR4 CCR5 CCT6A CD101 CD109 CD151 CD163 CD164L2 CD177 CD2 CD200R1 CD244 CD248 CD274 CD276 CD28 CD300E CD300LB CD300LG CD302 CD36 CD3D CD3E CD3G CD40LG CD44 CD48 CD5 CD52 CD58 CD6 CD70 CD74 CD79B CD80 CD8A CD8B CD93 CD96 CDC20 CDC20B CDC25C CDC42EP5 CDC45 CDC6 CDCA2 CDCA4 CDCA7L CDCA8 CDCP1 CDH19 CDH8 CDHR1 CDHR4 CDK1 CDK4 CDKL2 CDKN2C CDKN3 CDR2 CDS1 CDX1 CDX2 CEACAM1 CEACAM16 CEACAM3 CEACAM4 CEACAM5 CEACAM6 CEACAM7 CEBPD CELA1 CELSR1 CENPA CENPE CENPK CENPU CENPV CEP112 CEP55 CER1 CES1 CFAP100 CFAP107 CFAP144 CFAP161 CFAP206 CFAP299 CFAP45 CFAP57 CFAP61 CFAP90 CFAP92 CFAP95 CFAP99 CFB CFD CFH CFHR1 CFI CGAS CGB7 CHAC1 CHAD CHAF1B CHAT CHCHD2 CHI3L1 CHI3L2 CHMP4C CHODL CHRDL2 CHRM3 CHRNA1 CHRNA2 CHRNA6 CHRNA9 CHRNB3 CHRNB4 CHRND CHST2 CHST4 CHST6 CHST8 CHST9 CHSY3 CIBAR2 CIITA CILP CILP2 CIMAP1C CIMAP3 CIMIP2C CIMIP5 CISH CITED1 CKAP2L CKS1B CKS2 CLCA2 CLCF1 CLCNKA CLCNKB CLDN1 CLDN10 CLDN2 CLDN23 CLEC12A CLEC17A CLEC18B CLEC18C CLEC2B CLEC4D CLEC4F CLEC4G CLEC5A CLIC1 CLIC6 CLMP CLSPN CLUL1 CLXN CMKLR2 CMYA5 CNGB1 CNN1 CNPY1 CNR1 CNTN5 CNTNAP3B COCH COL10A1 COL12A1 COL13A1 COL14A1 COL15A1 COL19A1 COL1A1 COL1A2 COL24A1 COL25A1 COL2A1 COL3A1 COL4A1 COL4A2 COL5A1 COL5A2 COL6A1 COL6A2 COL6A3 COL6A5 COL8A1 COL8A2 COL9A3 COLEC11 COLEC12 COMP CORO2A COX7A1 COXFA4L2 COXFA4L3 CP CPA4 CPA6 CPM CPNE4 CPNE6 CPNE7 CPNE8 CPNE9 CPQ CPVL CR1 CR2 CRABP1 CRABP2 CRACDL CRB2 CREG2 CRH CRIP3 CRISP3 CRLF1 CRTAC1 CRTAM CRYBG1 CRYGD CRYM CSAG3 CSDC2 CSF3 CSMD3 CSN1S1 CSRP3 CST1 CST6 CST7 CSTA CTAG2 CTHRC1 CTLA4 CTNNA3 CTSC CTSK CTXN3 CWH43 CXCL1 CXCL10 CXCL11 CXCL13 CXCL14 CXCL17 CXCL3 CXCL6 CXCL8 CXCL9 CXCR1 CXCR2 CXCR3 CXCR6 CYB561 CYGB CYP17A1 CYP19A1 CYP1B1 CYP26A1 CYP3A4 CYTL1 DAW1 DAZL DBH DBNDD1 DCDC2 DCLK3 DCN DCSTAMP DCTD DDIAS DDIT4L DDN DEDD2 DEFA3 DEFA4 DEFB119 DEFB124 DENND2D DEPDC1 DEPDC1B DEPP1 DERL3 DES DGCR6 DGKK DHH DIO3 DIRAS3 DISP3 DKK1 DKK2 DLGAP5 DLK1 DLL3 DLX1 DLX2 DLX5 DMBX1 DMC1 DMP1 DMRT1 DMRT3 DMRTA2 DNAAF6 DNAH11 DNAH3 DNAH8 DNAH9 DNAI3 DNAJA4 DNAJC22 DNAJC5G DNM1 DOK2 DOK7 DPEP1 DPP4 DPPA4 DPT DPY19L1 DPYD DRAXIN DRC1 DRD1 DRD3 DRD5 DSC3 DSCAML1 DSG2 DTL DUOX2 DUOXA2 DUSP2 DUSP4 DUSP5 DUSP6 DUSP9 DYDC2 DYNLT3 DYNLT4 DYNLT5 DYRK3 E2F7 E2F8 EBF2 EBF3 ECEL1 ECHDC2 ECM1 ECRG4 ECT2 EDARADD EDN2 EFCAB10 EFEMP2 EFHC2 EFNB2 EGFL6 EGFLAM EGFR EGR4 EHD2 EID3 EIF2S3B EIF3CL ELF4 ELF5 ELOVL3 EMILIN1 EMILIN2 EMILIN3 EMP1 EMP2 EMP3 EMX1 EN1 EN2 ENC1 ENO4 ENPEP ENPP1 ENTHD1 EOMES EPCIP EPHA2 EPHA3 EPHA5 EPHA7 EPHA8 EPHB6 EPHX4 EPO EPYC ERCC6L EREG ERFE ERICH3 ERP27 ERRFI1 ESCO2 ESM1 ESPL1 ESPN ESPNL ESR2 ESRP1 ESX1 ETNK2 ETV3L ETV7 EVA1B EVA1C EVC EVC2 EVPL EXO1 EXOC3L4 EYA4 EZHIP F13A1 F3 F5 FABP5 FABP7 FADS6 FAM110B FAM110C FAM111B FAM114A1 FAM133A FAM156B FAM162B FAM163A FAM177B FAM181A FAM20A FAM20C FAM216B FAM222A FAM3D FAM50B FAM78B FAM81B FAM9A FANCI FAP FAS FASLG FATE1 FBLIM1 FBLN1 FBLN2 FBLN5 FBLN7 FBN3 FBP2 FBXO17 FBXO39 FCAMR FCER1G FCER2 FCGBP FCGR2A FCGR2B FCGR2C FCGR3A FCGR3B FCN1 FCN3 FDCSP FERMT1 FEV FEZF1 FGA FGF10 FGF17 FGF19 FGF3 FGF5 FGFBP2 FGFRL1 FHAD1 FHDC1 FHIP1A FHL2 FILIP1L FIMP1 FKBP1B FKBP1C FKBP9 FLNC FMO1 FMOD FN1 FNDC1 FNDC11 FNDC3B FNDC7 FOLR1 FOSL1 FOSL2 FOXA1 FOXA2 FOXB1 FOXC2 FOXD2 FOXI3 FOXJ1 FOXL1 FOXM1 FPR1 FPR2 FPR3 FRAS1 FREM2 FRMPD4 FRRS1 FRZB FST FSTL1 FUCA2 FUT3 FXYD2 FZD1 FZD2 FZD6 FZD8 G0S2 G6PC1 G6PC2 GABRA1 GABRA2 GABRA5 GABRA6 GABRB2 GABRE GABRG3 GABRR1 GAD2 GADD45A GADD45G GADL1 GAL GALNT13 GALNT3 GALNT5 GALR2 GAP43 GAPT GAS2L3 GATA3 GATA4 GATA6 GBP1 GBP5 GBP6 GC GCGR GCH1 GCK GCM1 GCNT1 GCOM1 GCSAML GDA GDAP1L1 GDF10 GDF15 GDF3 GDF5 GDPD2 GFRA3 GFY GGACT GGH GGN GINS2 GJB2 GJB3 GJC1 GJD4 GLIPR1 GLP1R GLRX GLT1D1 GMNC GNG12 GNG13 GNG3 GNGT1 GNLY GOLGA8S GOLT1A GP5 GPA33 GPAT3 GPNMB GPR12 GPR139 GPR141 GPR15 GPR150 GPR156 GPR157 GPR171 GPR174 GPR18 GPR20 GPR22 GPR26 GPR3 GPR39 GPR50 GPR52 GPR55 GPR65 GPR82 GPR84 GPRC5A GPX7 GPX8 GRB14 GRB7 GREB1L GRIA4 GRIK1 GRIN3A GRM7 GRP GRPR GSAP GSC2 GSDMA GSTA1 GSX2 GTSE1 GTSF1 GUCA1A GUCA1C GUCA2A GUCY2C GZMA GZMB GZMH GZMK H1-3 H1-4 H1-5 H2AC12 H2AC13 H2AC14 H2AC16 H2AC17 H2AC20 H2AC21 H2AC4 H2AC7 H2BC11 H2BC12 H2BC17 H2BC9 H3-5 H3C10 H3C11 H3C12 H3C14 H3C6 H3C7 H3C8 H4C1 H4C14 H4C2 H4C3 H4C4 HABP2 HAL HAMP HAND2 HAS1 HASPIN HBA1 HBB HBD HBE1 HBG2 HCAR1 HCAR2 HCAR3 HCN1 HCRT HDHD3 HES2 HES6 HEYL HFE HGD HGF HILPDA HIP1R HIPK4 HJURP HK3 HLA-DMB HLA-DOA HLA-DPA1 HLA-DPB1 HLA-DQA1 HLA-DQA2 HLA-DQB1 HLA-DRA HLA-DRB1 HLA-DRB5 HMGA2 HMMR HMOX1 HMX1 HMX2 HMX3 HNF4A HOATZ HOOK1 HOPX HORMAD2 HOXA1 HOXA10 HOXA11 HOXA2 HOXA3 HOXA4 HOXA5 HOXA6 HOXA7 HOXA9 HOXB13 HOXB2 HOXB3 HOXB4 HOXB5 HOXB6 HOXB7 HOXB8 HOXB9 HOXC10 HOXC11 HOXC12 HOXC13 HOXC4 HOXC5 HOXC6 HOXC8 HOXC9 HOXD10 HOXD11 HOXD12 HOXD13 HOXD9 HP HPCA HPD HPSE2 HRH1 HRH2 HS3ST3A1 HS3ST3B1 HS6ST3 HSPB3 HSPB6 HSPB7 HSPG2 HTATIP2 HTR1B HTR1D HTR1E HTR2C HTR3A HTR3B HTR4 HTR5A HTRA3 HTRA4 IBSP ICAM1 ICOS IDO1 IER5L IFI30 IFITM10 IFITM3 IGF2 IGF2BP1 IGF2BP2 IGF2BP3 IGFBP2 IGFBP3 IGFBP4 IGFBP5 IGFBP6 IGFBP7 IGFN1 IKBIP IKZF3 IL10 IL11 IL12RB2 IL13RA2 IL15 IL17D IL18RAP IL1A IL1R1 IL1R2 IL1RAP IL1RAPL2 IL1RN IL20RA IL22RA1 IL24 IL2RA IL2RB IL31RA IL36B IL36R IL36RN IL4I1 IL5RA IL6 IL7 IL7R IL9 IMPA2 INHBA INSM2 INSRR IQGAP1 IQGAP2 IQGAP3 IRAK2 IRS4 IRX4 IRX5 ISG20 ISL1 ISL2 ISLR ISM2 ITGA1 ITGA3 ITGA4 ITGA5 ITGA7 ITGB3 ITGBL1 ITIH1 ITIH6 ITK ITLN1 ITLN2 ITPR1 ITPRIPL1 IVL JAK3 JCHAIN JHY JPH1 KCNA1 KCNE1 KCNE3 KCNE4 KCNG3 KCNH5 KCNIP2 KCNIP3 KCNIP4 KCNJ11 KCNJ13 KCNJ15 KCNK15 KCNK5 KCNK7 KCNK9 KCNN4 KCNS1 KCNS2 KCNV1 KCTD14 KDELR3 KDF1 KERA KHDC3L KIAA0040 KIAA2012 KIF12 KIF14 KIF18A KIF20A KIF23 KIF26A KIF2C KIF4A KIF6 KISS1 KISS1R KL KLF14 KLF17 KLF5 KLHDC7A KLHDC8A KLHL1 KLHL14 KLHL29 KLHL38 KLHL4 KLK11 KLK5 KLK7 KLRC2 KLRC3 KLRC4 KLRC4-KLRK1 KLRK1 KMO KNCN KRT18 KRT23 KRT32 KRT33A KRT6A KRT6B KRT6C KRT7 KRT75 KRT79 KRT8 KRT80 KRT84 KRTDAP KYNU L1TD1 LAIR2 LAMA2 LAMB1 LAMC1 LAMC2 LAMC3 LAMP3 LARGE2 LATS2 LBP LBX1 LCE1C LCK LCN1 LCN2 LCN9 LCNL1 LCTL LDAF1 LDHA LDLRAD2 LEP LGALS1 LGALS12 LGALS3 LGALS7B LGALS9B LGALS9C LGI2 LGR6 LHFPL5 LHX3 LHX5 LHX6 LHX8 LIF LILRA5 LILRA6 LILRB2 LILRB3 LIN28B LINGO2 LIPF LMNTD2 LMX1B LORICRIN LOX LOXHD1 LOXL1 LOXL2 LOXL4 LPAR3 LPIN3 LPO LRATD1 LRATD2 LRG1 LRIT2 LRRC15 LRRC18 LRRC2 LRRC32 LRRC36 LRRC53 LRRC61 LRRC66 LRRC71 LRRC8E LRRC9 LRRIQ1 LRRN4CL LSP1 LTBP2 LTF LTK LUM LUZP2 LXN LY6G6F-LY6G6D LY96 LYPD6B LYPD8 LYPLA1 LYZ LZTS1 MAB21L1 MAB21L2 MACC1 MAEL MAFA MAGEA12 MAGEA3 MAGEA6 MAGEC1 MAGEC2 MAGED4 MAGED4B MAL2 MALL MALRD1 MAN1C1 MAOB MAP1LC3C MAP3K21 MAP3K7CL MAP7D2 MAPK13 MAPK15 MARCHF8 MARCO MARVELD1 MARVELD3 MAS1 MAT1A MATN4 MCAM MCEMP1 MCHR1 MCHR2 MCIDAS MCOLN3 MCTP2 MCUB MDK MDM2 MEDAG MELK MEOX1 MEOX2 MEST MET METTL24 MFAP2 MFAP4 MFAP5 MGARP MGAT4C MGP MIA MICAL2 MIOX MLANA MLPH MMP1 MMP10 MMP11 MMP13 MMP14 MMP19 MMP2 MMP3 MMP7 MMP8 MMP9 MMRN1 MND1 MNMIP1 MOCOS MORN3 MOXD1 MPO MPPED1 MPZL2 MPZL3 MRAP2 MRC2 MRGPRE MRGPRX3 MRPS17 MS4A15 MS4A3 MS4A4A MS4A6A MS4A6E MSC MSN MSR1 MST1 MSTN MT1A MT1H MT1M MTUS2 MUC12 MUC3A MUSK MX1 MX2 MXRA5 MXRA7 MYADM MYBL2 MYBPC2 MYBPH MYCN MYH7 MYH8 MYL12A MYL4 MYL9 MYMX MYO15A MYO16 MYO1B MYO1G MYO5B MYO5C MYOC MYOCD MYOD1 MYOF MYOM3 MYOZ2 MYOZ3 MYZAP NAA11 NACA2 NAMPT NCAPG NCAPH NCEH1 NCF1 NCMAP NCOR2 NDC80 NDST4 NECTIN4 NEFL NEFM NEIL3 NEK10 NEK2 NEK6 NELL2 NEU4 NEUROD2 NEUROD6 NFE2L3 NFKBIZ NGB NGFR NHLH1 NHSL3 NIBAN1 NID2 NIPAL1 NIPAL2 NIPSNAP2 NKD1 NKG7 NKX2-1 NKX2-5 NKX3-2 NKX6-1 NLRP12 NMUR2 NNAT NNMT NODAL NOG NOS2 NOX4 NPAS1 NPAS4 NPBWR1 NPBWR2 NPNT NPPB NPR3 NPSR1 NPTX1 NPTX2 NPY1R NPY2R NPY5R NR1H4 NR2E1 NR5A1 NRAP NRGN NRIP3 NRK NRN1 NRP1 NSUN7 NTF3 NTF4 NTNG1 NTRK1 NTS NTSR1 NUAK2 NUF2 NUP62CL NUPR2 NUSAP1 NWD2 NXPH2 NXPH4 OAF OBP2A OCA2 OCIAD2 OGN OIP5 OLFM3 OLFML1 OLFML2A OLFML2B OLFML3 OLIG1 OLIG2 OLIG3 ONECUT3 OPHN1 OPN3 OPRD1 OPRK1 OPRM1 OR14I1 OR1N2 OR2W3 OR4A16 OR4K2 OR51E1 OR51E2 OR6T1 OR7C2 ORC1 ORM1 OSBPL10 OSM OSMR OSR2 OSTN OTOG OTOR OTOS OTP OTX1 OTX2 OVOL2 OXGR1 P2RX2 P2RY10 P2RY2 P2RY6 P3H2 P4HA2 P4HA3 PABPC3 PABPC4L PACSIN1 PADI1 PADI4 PAEP PAK1 PAK6 PALM2AKAP2 PAMR1 PAPPA2 PAQR9 PARPBP PARVB PAX2 PAX3 PAX7 PBK PCDH15 PCDHB1 PCDHGA10 PCDHGB4 PCLAF PCLO PCOLCE PCP4 PCSK1 PDCD1LG2 PDE4C PDE6A PDE6C PDGFA PDGFD PDGFRL PDIA5 PDK1 PDK3 PDLIM1 PDLIM3 PDLIM4 PDPN PDYN PDZK1IP1 PERM1 PF4V1 PGAM4 PGK1 PHETA2 PHF24 PHLDA2 PHOSPHO1 PHOX2B PHYHIPL PI15 PI3 PIMREG PINLYP PITPNM3 PITX1 PITX2 PKIB PLA2G2A PLA2G2C PLA2G3 PLA2G4D PLA2G5 PLA2R1 PLAAT5 PLAC8 PLAGL1 PLAT PLAU PLAUR PLBD1 PLEK2 PLEKHA4 PLEKHN1 PLEKHS1 PLIN2 PLK1 PLK2 PLN PLOD2 PLP2 PLSCR1 PLVAP PNLIPRP3 PNMA6E PNMA6F PNOC PNPLA4 PNPLA5 POC1A PODNL1 POGLUT3 PON1 POSTN POTEE POTEF POTEI POTEJ POU2F3 POU3F1 POU6F2 PPBP PPCS PPDPFL PPEF1 PPIAP59 PPIC PPL PPM1J PPY PRAC1 PRAC2 PRAME PRC1 PRDM13 PRELID2 PRF1 PRG4 PRICKLE3 PRKCG PRL PRLHR PRLR PRND PROC PROK2 PROKR1 PROKR2 PROM1 PROS1 PRPH2 PRPS2 PRR16 PRR29 PRR35 PRRG3 PRRX2 PRSS16 PRSS21 PRSS23 PRSS55 PRSS56 PRSS8 PRTN3 PSPH PSRC1 PSTPIP1 PTCRA PTER PTGER2 PTGER4 PTGES PTGFRN PTGIR PTGS1 PTGS2 PTH2R PTHLH PTK6 PTPN20 PTPN22 PTPN3 PTPN7 PTPRQ PTPRR PTTG1 PTX3 PXDNL PYDC1 PYGL PYHIN1 QNG1 QPCT RAB11FIP1 RAB27A RAB32 RAB34 RAB35 RAB36 RAB38 RAB3D RAB42 RAB7B RAC2 RAD51 RAMACL RANBP17 RARRES1 RARRES2 RASEF RASGEF1A RASL10A RASSF10 RASSF6 RASSF9 RBFOX1 RBFOX3 RBM24 RBM46 RBM47 RBM8A RBMS1 RBP1 RBP3 RBP4 RCAN1 RCAN2 RCAN3 RCVRN RD3 RDH10 RDH5 RDM1 REG1A REG1B REM1 RETN RFX8 RGN RGR RGS11 RGS13 RGS14 RGS16 RGS22 RGS4 RGS6 RGS9 RHBDL3 RHBG RHEBL1 RHOD RHOH RHOJ RIBC2 RIN1 RINL RIPPLY3 RNASE2 RNASE3 RNF128 RNF212 ROPN1L ROR1 ROR2 ROS1 RPL39L RPP25 RPRM RPRML RPSA2 RRM2 RSPH4A RSPH9 RSPO1 RSPO2 RTL3 RTN4RL1 RTP5 RUBCNL RUNX1 RYR2 RYR3 S100A10 S100A11 S100A12 S100A13 S100A4 S100A6 S100A8 S100A9 SAA1 SAA2 SAA2-SAA4 SAA4 SACK1D SACK1G SAMD3 SARDH SCAND3 SCART1 SCG3 SCGB2A1 SCGB3A2 SCML4 SCN3A SCN5A SCN7A SCNN1A SCNN1B SCNN1G SCT SCUBE1 SDC1 SDR16C5 SDR42E1 SEC14L3 SEC14L4 SEC24D SEC61G SECTM1 SEL1L2 SEL1L3 SELENOM SELL SEMA3A SEMA3D SEMA3E SEMA3F SEPTIN14 SEPTIN6 SERINC2 SERPINA1 SERPINA3 SERPINA5 SERPINB1 SERPINB2 SERPINB3 SERPINB4 SERPINB8 SERPINE1 SERPINF1 SERPING1 SERPINH1 SERPINI2 SERTAD1 SERTM1 SERTM2 SETSIP SFN SFRP2 SFRP4 SFRP5 SGO1 SH2D1A SH2D2A SH2D4A SH2D5 SH3RF2 SHC1 SHCBP1 SHD SHH SHISAL2A SHISAL2B SHOX2 SHROOM3 SIAH3 SIGLEC7 SIGLEC9 SIM1 SIRPB1 SIRPG SIT1 SIX2 SIX3 SIX6 SKA1 SKA3 SKAP1 SKAP2 SKIDA1 SLAMF1 SLAMF6 SLAMF8 SLAMF9 SLC10A4 SLC10A6 SLC11A1 SLC12A5 SLC12A7 SLC13A4 SLC13A5 SLC14A2 SLC15A1 SLC16A10 SLC16A11 SLC16A12 SLC16A3 SLC16A4 SLC17A1 SLC17A7 SLC17A8 SLC18A3 SLC22A6 SLC22A9 SLC25A24 SLC25A48 SLC27A2 SLC27A3 SLC29A1 SLC2A10 SLC2A14 SLC2A3 SLC2A4 SLC30A3 SLC34A2 SLC35G2 SLC38A4 SLC39A4 SLC43A3 SLC46A2 SLC47A1 SLC47A2 SLC5A7 SLC67A1 SLC6A17 SLC6A18 SLC6A3 SLC6A6 SLC6A7 SLC7A3 SLCO1B1 SLCO4C1 SLIT2 SLN SLPI SMAGP SMC4 SMCO2 SMCP SMIM3 SMIM43 SMIM45 SMOC1 SMPX SMYD2 SNAI1 SNAI2 SNTG2 SNTN SNX10 SOCS1 SOCS2 SOCS3 SOD2 SOD3 SOST SOSTDC1 SOWAHB SOX8 SP100 SP5 SP6 SP8 SP9 SPAG17 SPAG4 SPAG6 SPATA18 SPATA31C1 SPATS1 SPC24 SPHK1 SPHKAP SPIB SPINK1 SPINK8 SPINT1 SPMAP2 SPMAP2L SPMIP6 SPOCD1 SPON2 SPP1 SPRED3 SPRR1A SPRR1B SPRY1 SPRY4 SPTA1 SQOR SRGN SRPX2 SRY SSC5D SSTR3 SSTR4 SSTR5 SSX2IP ST14 ST6GALNAC5 ST8SIA4 ST8SIA5 STAC STAC2 STAT4 STBD1 STC1 STEAP1 STEAP1B STEAP3 STEAP4 STIL STK32B STMND1 STOML3 STPG1 STRA6 STYK1 SUCNR1 SULT1E1 SULT4A1 SUSD2 SV2B SVOPL SWAP70 SYNC SYNPO SYNPR SYT1 SYT2 SYT7 SYTL2 SYTL5 TAC3 TACSTD2 TAFA3 TAGLN TAGLN2 TAS2R4 TBC1D8B TBR1 TBX1 TBX20 TBX21 TC2N TCAF2 TCEA3 TCEAL6 TCERG1L TCF23 TCIM TCN1 TDO2 TEAD2 TEAD3 TEAD4 TECRL TEKT1 TENM2 TENM3 TENT5A TENT5B TES TESMIN TESPA1 TEX11 TEX19 TEX26 TFAP2B TFAP2C TFAP2E TFCP2L1 TFF3 TFPI TFPI2 TFR2 TFRC TGFB2 TGFBI TGIF1 TGM5 THBD THBS1 THBS4 THEM5 THNSL2 TIFA TIMD4 TIMP1 TJP2 TK1 TLR8 TLX2 TLX3 TM4SF1 TMBIM1 TMC3 TMEM100 TMEM106C TMEM114 TMEM130 TMEM154 TMEM158 TMEM171 TMEM176A TMEM176B TMEM184A TMEM200A TMEM200B TMEM212 TMEM233 TMEM26 TMEM270 TMEM37 TMEM45A TMEM52 TMEM61 TMEM71 TMEM72 TMPRSS2 TMPRSS3 TMPRSS7 TMSB10 TMSB4X TMT1B TNC TNFAIP6 TNFAIP8 TNFRSF10C TNFRSF10D TNFRSF11B TNFRSF12A TNFRSF18 TNFRSF1A TNFRSF9 TNFSF11 TNFSF14 TNIP3 TNK2 TNMD TNNI1 TNNT2 TNNT3 TNR TOM1L1 TOP2A TP63 TP73 TPBG TPBGL TPM4 TPPP2 TPPP3 TPRG1 TPSG1 TPX2 TRABD2A TRABD2B TRAT1 TREM1 TREML2 TREML4 TRH TRHDE TRIM29 TRIM48 TRIM6 TRIM61 TRIM67 TRIP13 TROAP TRPA1 TRPM8 TRPV4 TSHR TSHZ2 TSPAN19 TSPAN2 TSTD1 TTC12 TTC39A TTK TTR TUBA1C TUBA4B TUBB6 TUBB8B TULP1 TULP2 TWIST1 TWIST2 TXK TXLNB TYMP TYMS TYRP1 UBASH3A UBASH3B UBE2C UBE2S UBE2T UBXN10 UCN2 UGT2B17 UGT2B7 UGT3A2 ULBP1 ULBP2 ULBP3 UMODL1 UNCX UPK2 UPP1 USH1C VAMP5 VASN VAV3 VAX1 VDR VEGFA VEPH1 VGLL2 VGLL3 VIM VIP VIPR2 VNN2 VOPP1 VSIG4 VSNL1 VSTM1 VWA5B1 VWA7 VWDE WDR38 WDR62 WEE1 WFDC2 WIF1 WIPF3 WNT1 WNT10A WNT10B WNT16 WNT2 WNT3A WNT4 WT1 WWTR1 XAF1 XCL1 XCL2 XK XKR7 XKR8 ZAR1 ZBTB42 ZC3H11B ZC3HAV1L ZCCHC12 ZDHHC22 ZDHHC23 ZMYND10 ZMYND12 ZNF385B ZNF385D ZNF474 ZNF541 ZNF679 ZNF683 ZNF716 ZNF831 ZNF860 ZP1 ZSCAN10 ZYG11A ZYX
Column: 12967_2022_3713_MOESM12_ESM.xlsx-TCGA_edgeR-id
Caption: threshold of false discovery rate (FDR) < 0.05 and |log2(fold change)|> 1 (Additional file **12**)  Additional file 12: Table S1. DEGs identified for non-m6A-related NAS model construction

Paper: PMC9617417 (part 1 of 4)
